Paper: PMC13501392
Source: Rummagene, which extracts columns of genes from supplementary tables. Genes are given as human symbols even where the study used another organism, and not in the table's order.

Column: v1.xml-Table_V-Upregulated_gene
Genes (30): H4C3 H3C8 H2AC1 RPS12 H1-1 H2AC6 SSR1 H3-4 CD3G RPS13 RPL30 VAMP8 H4C11 H1-4 TRIM33 SSR2 H2AC12 UBE2D3 RPS4X H2BC14 H3C7 H3C10 SEC61G RPS26 CDC42 RPL35 AGFG1 GAPDH H2AC13 FYB1

Column: v1.xml-Table_V-Downregulated_gene
Genes (30): EIF3B SPRR2F PLEC VCP FLNA USP17L21 LCE4A USP17L12 SPRR1A SPRR4 EIF4G1 GUSB SPRR2D GRK2 LCE3C KIT LCE1D NOTCH1 USP17L19 USP17L15 S100A7 FOXO3 UBR4 LCE1E WDR5 SPRR3 GBA1 PRKDC USP17L18 PSMD2
